Paper: PMC12501405
Gene lists read by software from the paper's tables and supplementary files (Rummagene). Names were converted to human gene symbols, whatever the organism studied; row order is not kept.

Column: EJI-55-e70068.nxml-TABLE_2-Target
Genes (7): UBB IL1B IL6 HPRT1 RACK1 SLC2A1 TNF
